Gene lists read by software from the paper's tables and supplementary files (Rummagene). Names were converted to human gene symbols, whatever the organism studied; row order is not kept.

Genes (21): SNAI1, LEF1, TWIST1, NANOG, BMP4, GATA4, SIX3, CDX2, PAX7, OLIG1, SOX2, NKX2-5, ISL1, WNT3A, SOX10, EN1, NODAL, FOXA2, GBX2, SOX17, LHX2
Column: Table1.docx-1-Genes

Paper: PMC10806250
